Paper: PMC5517520 (part 29 of 64)
Source: Rummagene, which extracts columns of genes from supplementary tables. Genes are given as human symbols even where the study used another organism, and not in the table's order.

Column: 41598_2017_5960_MOESM5_ESM.xlsx-Supplementary_Table_5-Unnamed_221
Caption: (PKSP) search to identify novel putative substrates of these kinases. The resulting search produced 1234**5**  Supplementary Table 5
Genes (1593): MEF2A, ZNF101, SHANK1, ASZ1, DUS1L, HADHB, SYT3, LRRC52, CENPM, NBEA, STAG3, ZNF485, PDE1C, KDM4A, SRSF6, POLR2F, PTPN22, DCHS2, TTC1, LAX1, BICRAL, FLRT2, LRP3, CISD2, CDC42EP5, KNG1, FOXD4L1, AHDC1, OR10J4, SKOR1, NACC2, IL16, SMAP1, ANKRD36, ERVFC1, RBM48, DNMT3B, DTX2, CUZD1, SLC45A1, WDFY3, UBAP2, MUC12, GTF3C4, PRXL2C, PRDM13, STARD9, GREB1, KLHL30, ZNF746, GRB2, GFI1B, LRBA, CSF1R, ADPRHL1, ZNF507, EFCAB5, CNR1, MEGF8, FOXD3, WNT7B, KDR, ADCY9, CYTIP, PAK3, MXD4, RFX7, SHANK2, FMC1, TMEM120B, CRYBG2, EVI2B, UBE2O, FAM171A1, RPH3AL, OPN1MW, ADGRV1, BMPR2, SPEG, PER3, TRAFD1, ZNF593, PKN1, VWA5B2, ZNF366, EGFLAM, PDPK1, PPP1R13L, CAVIN3, AMBN, PABPC1, GCNT3, LRRC57, MYOG, TARS3, CNTN6, AKAP13, CDK19, WASHC2C, PAK5, SLC7A1, CDH12, PLXNA1, SMARCC2, GPS2, SRPRA, PTPN18, SLC35A2, DDX3Y, MUC19, PADI2, DDX43, SALL2, MON1A, CPAMD8, SOHLH1, CEP162, MGA, CFH, RYR1, DIAPH3, TTYH1, FAM53A, MEGF9, CEP192, BRINP3, BMPER, TCN2, MUCL3, AP1G1, AP5M1, FER1L6, KRTAP19-1, LILRA1, TMEM127, FOXF1, FIP1L1, RPGRIP1L, LNX2, NEFM, SF1, SRRM3, PTPN7, ABLIM1, VIT, CD200, PPIH, HDX, CYP4B1, KCNMB1, FBXL18, ARHGEF26, MUC22, KCTD14, MYBL2, SUGP1, FARP2, HNRNPU, BAZ2B, SEPTIN4, RIMBP3, WWTR1, RELN, LRRTM4, MECP2, KAT6A, CDKL5, BLM, DLX1, SIX1, CIMIP7, HTRA4, MAPK8IP3, DLEC1, UBQLN2, KMT2A, PCDHAC1, C21orf140, TLN2, LOC107984156, CNNM4, XKR5, DNAH5, OR4K13, LIPG, NUP35, SPAG17, PTGS1, SCARF2, ONECUT1, ZNF469, PTPN5, PCMT1, PADI3, THRAP3, FAM187B, PPP1R12C, PTPN23, GAB2, EEF2K, TMEM52, FES, CEP170, ANKRD50, TET2, VCPIP1, ZNF112, AGER, FTO, SLCO1B3, CNTRL, DIP2C, KLF16, PURA, TRIM75, BIRC6, LPCAT3, MED20, RAD51AP2, SNX33, ZFYVE26, CD163L1, EAPP, SOCS6, OPN1MW3, P2RY4, EIF4EBP2, ZNF257, EPHA8, PREX1, CCDC92, ADAM17, LRFN5, CCDC85A, CARNS1, NPC1, UBR4, LRCH3, WNT9B, ADARB2, NOS3, CEBPZ, ABCA4, CPA5, SRRM4, PRUNE2, DCAF4, POU2F1, HMGXB3, NIN, KRTAP19-3, FREM2, TMEM219, C7, DNAJC21, AMT, PDZD2, SMOC1, SCAND3, STK39, AEBP2, KCNRG, CIMIP2B, CAPN7, PAX6, SUZ12, NR2F2, JARID2, ZW10, PSMB8, ZFPM1, STRA6, NOLC1, SCNN1D, ANO8, BCL11A, WASHC2A, OR52P1, OR6M1, ZNF326, PURG, CACNA1F, NRDC, CCS, SND1, RBMXL3, CLRN3, HNRNPUL2, PTPRM, MINDY1, HIVEP3, OR4K17, NOL10, SRGAP2, WRN, FZD5, PPFIBP1, TCF25, NAGLU, CRTAP, MED13L, EIF2AK1, APEX1, HERC2, PLXNB1, DCAF6, CES3, CXADR, LYSMD2, ITIH5, GPATCH8, ANKRD36C, BLOC1S3, P2RY8, FRMD4A, STAM, GPX4, ASXL2, TSPAN16, PTCH1, USP11, PWP2, ZMIZ1, TREM1, TCP11X2, POMGNT1, RFX4, DNAH7, MUC6, ZNF74, SCAPER, BSN, CR2, BAHCC1, PRPH, ATM, FOXQ1, SLC25A43, ERO1B, RAPGEF6, EMC1, CCL25, PRRC2C, ZNF579, RELCH, KCNAB1, CCDC57, NGFR, PER1, TMC1, SPATA2, GCLC, IQCC, USP54, SLC38A3, SLC9B2, RAB39B, MAP2, GYG2, CAMSAP2, ARNT2, SLC41A2, SLC38A5, IFT122, ROBO2, CADM3, SLC12A2, DERL3, HNF1A, CACNB2, NUMBL, ZNF81, TWIST1, OBSCN, TDRD12, SPTBN2, FGFR3, DAPK1, RGPD8, IL4R, ZNF540, NPRL3, FCAMR, CDC42EP3, HINFP, MLLT3, APOB, SHKBP1, TXK, NBEAL2, SOWAHA, DYRK1A, SPATA7, DYNC2H1, ARL17A, ZMYND8, OLFM4, SOX30, GPRIN1, APC2, GLIS3, RPP14, GPR161, MOB2, INTS1, TSLIG3A, LOC102724428, IBTK, DDX17, ASXL1, R3HDM1, FCRL5, SRRM2, SPIRE2, AFDN, MUC4, CRTC2, CACNA2D4, BRIP1, FOXJ3, KIRREL1, CHPF, SCUBE2, HDAC4, SHISA7, HNRNPD, BRINP2, TMEM185B, MACF1, ALPK2, ASAH2B, MGAM, TCF7L2, INVS, SPATA31E1, MYH4, FAM43B, ATP6V0A4, ARHGEF28, IDO2, NPR1, AGTRAP, GPR37, C8orf82, ENTPD3, PTPDC1, ROR2, WNT2B, DSC1, EVI5, ARSK, CFAP68, EIF2AK4, KIAA0408, ATN1, ITPR1, TRMT61A, KRT76, FAM167A, MINK1, SPOCK2, THOP1, PIK3R5, STT3B, DNAH8, N4BP1, NSMCE2, PADI4, NUP155, LILRB1, ITGAL, ALDH1L1, SORL1, DNAI7, CDK16, PLEKHH1, PTPRU, KRT84, MEIKIN, RBM44, PCNX1, KCNH4, FLNA, LPA, TNFRSF8, DLL1, FDXR, DCAF15, BMS1, LRRC36, ECE2, CIDEC, OSBPL6, SRGAP2B, LETMD1, CCPG1, ENTPD8, CUX1, KRT77, NPAS3, ZDHHC1, SLC28A2, KCNJ13, SLC49A4, HSPG2, ATXN7L1, CTR9, LTBP2, SORCS1, WASF1, NUP210L, STAM2, PNLIPRP3, SYDE2, SYNJ2, TLL1, SBNO1, CASS4, SPEF2, CACNA1I, CCDC170, SH3KBP1, PAK1, LRP4, ZNF80, EMD, PHLPP2, HLX, RGSL1, WDPCP, AGMO, SRGAP2C, SMC5, RAB31, HOXD13, TMEM106A, STX5, MCC, CDRT15L2, PNPLA1, ACACA, SLC12A3, CLPTM1, TMEM132D, PLA2G4D, FOXI1, MAML2, TEX14, PTPRB, SNX21, CD1E, ZNF521, ZBTB20, PGAP6, RBM14, CAMK2A, DDR1, PIGZ, DLK2, GPR75, ACOT12, LYST, FLVCR2, ANKRD2, VPS13D, ZBTB7C, TMEM39B, CEP19, GXYLT2, ZNF875, INO80D, LYZL1, SH2D1A, DNAH10, CARD14, ZNF184, HOXA9, MAPK8IP1, ULK4, CUL3, NRXN2, ZNF433, CDC37, TIMM17A, SP6, MAGI1, UQCRC2, HNRNPA1, ZSCAN10, ABCA7, GPRIN2, PTCHD1, NSD1, AGRN, SPG11, TRAPPC8, CASKIN2, HECTD1, SEC14L1, NTRK3, OR9A4, EIF4ENIF1, MROH7, ARMCX2, HRNR, GRIA2, ZBTB16, OR1J4, STK36, PRICKLE3, HCN2, NUDT1, OR10AG1, MBD5, MTA3, TRIM66, GPR153, ZFR, RTN4R, DGKA, FA2H, VPS52, TRIM28, AMFR, ANPEP, FLG2, FAM120A, PSG2, PIWIL1, GDF7, HUWE1, ITSN1, CPT2, YIF1A, ATG2A, GDF9, KLB, LARP6, MUC15, QRICH2, ADGRG4, KAT6B, SCUBE1, USP31, MTO1, MIPEP, PRR36, TRIL, LRRD1, TOM1L2, CRHR2, SERPINI1, SANBR, LRP2, UBXN6, TNN, NGRN, B3GAT3, TRIM67, COL6A3, ZNF264, AFF4, NKX2-1, DSG2, PQBP1, NDC1, THBS3, SEZ6, EMC10, PLAC1, ZFAND3, OPRD1, GABRB1, SCMH1, RAI1, GAS2L1, AAK1, KRT10, SPATA46, ADAMTS15, EMC3, ADAMTS6, C10orf62, ACAN, SLC11A1, ADO, NRCAM, PXN, LMBR1L, LIN9, VSTM2L, CACNB4, ELAPOR2, MAMDC4, UNKL, TRAF4, NCF1, HNRNPLL, GAB4, MYO15B, RUBCN, SLC24A5, RNF38, GDF11, C10orf90, TIGD5, PRR23D1, FBXO38, BAG6, UNC13B, PPP4R3B, ZNF432, CACNA1G, AXDND1, PKP1, GPIHBP1, IRX4, SOX9, SAFB, TANC2, FANCM, SLC12A1, EP300, WDR47, UPF3B, SPNS3, ARFGEF3, MDN1, CCDC191, LIPN, CD1C, PDE4A, NRG2, CDH23, ZNF197, MYOCD, SAP130, ATXN1, CD109, RORA, DHX15, VSTM4, CREB5, MYO18B, ABCG8, NUSAP1, PLXND1, IFRD2, RFESD, SPAG1, HLA-B, ZNF616, ZNFX1, FAM107B, SLC4A5, CDCA2, LZTS1, SIPA1L3, POLQ, VPS13B, FIGN, ZNF629, HMGCLL1, NEBL, HSF4, RRP12, SLC2A9, ITPRID2, CFAP54, DCP2, XRCC5, HIPK3, GPR180, COL18A1, KPTN, B4GALNT4, MAN2A2, ZBTB11, MUC3B, PAX8, FLG, C5orf24, MAP2K7, SSC4D, DDX51, ZNF3, TP53BP2, APOL1, MUC1, TUBD1, ZNF644, ITGA6, CTDP1, NR2F1, JAM2, PCLO, PDSS2, FGFRL1, ISM2, MYG1, CDC42EP1, TMEM41A, METRN, EYA3, TNRC6B, ITGB4, WDR81, SRCIN1, PTPRC, CACHD1, USP10, WNT6, MUC21, SPTLC2, DOCK4, SDK2, SPN, PPIE, RNF168, GCC1, FAT2, SPG7, ZNF827, GLI2, PGM1, CDK12, PIH1D1, NDUFS3, KEL, ZNF90, ITPRIP, LRIT3, RHBDF2, DNTTIP2, ST20-MTHFS, TMEM101, TBCEL, NCOR2, BMP1, PLK2, HR, TTC8, RASAL2, CASZ1, IDS, TNIK, LSS, MYRFL, IL18R1, DISP1, NKX2-8, SYN1, SLC4A3, ZIC4, MNDA, FLNC, ZBTB47, TYK2, LRRFIP2, ZNF135, SLC30A2, FGF2, NBPF9, USF3, ARID1A, SLC30A6, PHACTR1, TOX2, ASAH2, NFKB2, PPP1R1B, MRC2, CCDC18, ANAPC1, DYM, ZNF675, VPS26B, ZNF556, KMT2C, ILF3, CEP295, SP9, C2CD5, FRMD1, LPP, MAPT, CDH7, CD69, FAM149B1, SPINT1, NPNT, POM121L2, ERBB2, KRTAP20-4, UBN2, NCAPH, FBXO30, PEX5L, SMCHD1, DYNC2I1, ZFP30, TRAF3, ODAD1, PLCE1, SCAF4, GPR179, ENTPD7, KIF21B, LHCGR, FPR3, LUZP4, JAK3, SMARCD3, KIZ, GATA3, AHCTF1, PLIN1, MUC16, AFG3L2, CDH18, KRT26, PRR23D2, GPR6, RFT1, BMP15, BCORL1, PLEKHG1, MYCBPAP, SAMM50, RC3H2, RASIP1, CRY2, FAIM2, MYOM1, UBAP2L, SETD5, KIR2DS4, ZNF506, TBX3, HOXB2, KCP, ITPR3, C11orf24, ADRB2, EPS15L1, SEC16A, AVL9, SP8, MRGPRE, PCDHGA4, TNS2, SMC2, FAT3, PRKCD, ZBTB8B, SEC23IP, SAMD14, NF1, TMEM253, SPAG8, FIGNL2, PDE3B, TIMM17B, JMJD6, VPS50, UNC13C, VPS35L, SPAG9, SLC9A4, IRS2, ZBTB17, ITPRIPL2, KRT17, TMC3, SLC38A9, CCDC197, CNOT12, TARS1, SCRT1, B4GALT7, CRIM1, PSG7, RXRA, HHEX, SCYL1, PAK2, LILRA6, SOS2, BOP1, ROR1, MAST4, ZNF486, LCOR, CCNT1, CEACAM5, ZNF84, ZNF563, DENND4A, HCN3, TMPRSS15, OR11H1, DOP1A, CNTNAP4, CD44, SYNGR3, TTLL4, SLC27A2, TET3, MAPK15, ECPAS, CD6, WDR45B, BLTP1, UNC13D, PGBD5, CDH17, RIN3, SLC35E3, TOB2, ZNF416, STRC, GFPT1, EGFR, IL1RAPL1, PLA2G1B, CLIP2, SOX7, ZNF557, NT5C3B, CDC42EP4, CBLN2, TAF2, KIAA1549L, PLD1, DAGLB, ARR3, DFFA, LTBP3, LYRM4, LAMP2, RIIAD1, ZNF423, ABCA2, DNAH14, CCR8, ZNRF3, FOXG1, SIPA1L1, NBEAL1, TCP11X1, CLDND2, UPK3B, LRRK2, ARFGEF2, RIMBP3C, PLEKHG4B, BAG4, RGPD5, GRXCR2, CCDC80, CARMIL1, LAMC1, DGCR8, PRPF19, EPN2, SDR16C5, IRX5, PLAAT5, HEXB, FAM149A, KIF26A, B3GLCT, STON2, LUC7L2, LSM11, DPP4, CTSA, CDKL1, SNIP1, ING3, ZNF574, PAPPA2, EIF1AD, TOX4, ANKS1A, REL, SAPCD2, ATG16L1, YBX1, PRRT1, NRK, DNAH3, SREBF2, NOL4L, MAP3K6, RALGPS1, DHX34, SEC14L5, BICRA, KCTD15, SLC8B1, POT1, TICRR, TCEA3, GRHL1, RBPMS2, OVCH2, C18orf54, NRXN1, AMOT, TASOR2, LIPE, UACA, ZNF438, FAM135B, INHBE, TGFB3, RSPH3, TM6SF2, KRT6B, RANBP2, CAMK2D, ATRN, OTOG, SPATA31H1, GPX3, RNF10, CABLES1, COL6A5, LYZL2, SLC5A8, NUBP1, ZBTB3, KCNG2, PRPF8, OPN1MW2, ZNF608, ZNF589, ASXL3, UGT1A4, PCDH1, ZNF805, KRT7, VIM, DENND4B, AXIN1, GTF2A1L, IGSF11, ZNF598, METTL26, ZNF532, KIRREL3, ACP2, TUBGCP3, NRROS, MIER2, DUOXA2, TXNRD3, BMAL1, ARHGEF17, PDXK, NFAT5, NIBAN3, CDKL4, ABCA12, SLC38A8, AGAP2, TSGA10IP, MYSM1, RAPGEFL1, SLC46A3, CMYA5, ANKMY1, RAB6B, F2RL3, KRT12, KRT6C, AVPR2, CDC42EP2, CBLN1, DLC1, CDH22, MARVELD3, YTHDF2, ARL17B, SLC7A6OS, GJA3, NAA40, DDO, TCF12, SARS2, TMCC2, P3H1, SURF1, SLC17A3, ITPR2, LEO1, PREX2, ESPL1, C2CD3, GAS2L2, MLXIP, APBA3, PRRT4, PHLDB1, SNRPF, HEG1, KRT6A, ERBB3, AFF2, EDIL3, SYTL3, TTC28, RAD51D, USP13, GBA2, RERE, KNSTRN, CDYL, HCN4, NELL1, HERC1, LINGO1, PIGN, CDSN, PILRA, TC2N, CCSER1, INTS3, RBMXL1, BIRC3, BET1L, ABCA13, CACNA1S, DLX6, MTUS1, CRAT, PSMD2, TENM3, HOXC6, CELF1, RLIM, ADGRE1, PFAS, SLC2A10, IQSEC2, SDHB, CEP41, AKAP11, TRIM42, NR1D1, CCDC9B, CENPF, ZNF341, SDS, STON1-GTF2A1L, GRIA4, TGM1, CLEC1A, THBS4, STK17B, KIF19, MS4A8, IRF6, CARS1, TNIP1, SYBU, DPP6, HIP1, ROS1, MTSS2, AMMECR1L, LIMCH1, REST, SERPINB12, KLF7, LRP1, MALRD1, PAPPA, CCDC85C, PARD3, KCNQ5, SPEN, MYPN, BOD1L1, ADNP, NXPE1, SPIDR, CATSPER1, UBAP1, OR11H12, SIK1, NAV3, TSPAN32, GET4, PRDM10, SLC25A23, SREBF1, DCHS1, SYT12, UNC13A, FGA, COMP, OR52E6, LYVE1, E2F7, ALPK1, KMT2D, SLC15A5, TTLL8, HTT, CLSTN2, DNM1, OTUD7B, PAIP1, FCHSD1, TEAD3, GLCCI1, SIDT2, SUPT3H, NOTCH3, ADAM22, HEATR5A, MINAR1, CSF1, MUC3A, SIGLEC10, TTC6, UNC5CL, PTPRZ1, DVL3, SLAIN2, RASL12, SMIM29, SLC2A13, SDK1, PI4K2A, NMUR1, MMP13, SENP2, COL5A2, ADGRB2, APC, ATP1A3, MUC17, RPRD1B, VCAN, PAK1IP1, MYD88, SFSWAP, FOXN3, MYO16, SMARCA4, GLP2R, MYO3A, SLC30A5, PRMT8, RNASE13, INTS9, DENND4C, FCGBP, DEPDC1, UVRAG, CLCN2, SYCP3, ZNF14, CTNNB1, COL17A1, KLHL33, CYP26A1, ZC3H6, MYCL, FAM13A, OPN1LW, PGBD2, DDX20, NFS1, RHBDD1, PCDHA8, ZNF205, VTCN1, FSTL4, RBM15B, GPAM, SULF2, SLC5A5, NPHS1, KRT1, TLE6, PCED1A, AIG1, PATJ, KALRN, MLIP, CENPB, WDR83OS, MYCBP2, AMIGO1, LSM14B, CLSTN1, HIVEP1, RICTOR, ABI3, RUBCNL, NXPH3, GPATCH11, CACNA1E, ZMIZ2, EHBP1, TNFRSF10D, FSTL5, RIMBP3B, CEP85L, LAYN, CTC1, PIP5K1B, ASTL, TECPR2, SMARCD1, ZNF461, NPBWR2, LAMA3, BPTF, PDGFRA, CDCA5, BAG3, KMT2E, SEC14L6, FAM161B, KRTAP19-8, PNLIP, SPRY1, ZNF490, EFR3A, TRRAP, EPC1, DST, MKRN1, QSER1, PPP1R9A, GRM3, SLCO3A1, DNAJC13, TTBK1, CDH16, CUL9, C2orf78, MAK, HMBOX1, TSHZ2, HIVEP2, IGHMBP2, SARAF, STK10, PDIA6, CHST1, ESR2, PCDHA13, SELENOO, NCAPG2, ANKFY1, ABCA8, OR6C1, SLC7A4, MPZL3, LMTK2, UBQLN4, MYO18A, ZNF710, DLAT, PAOX, NCOA5, CLOCK, RTTN, OR6C74, MAML1, CDKAL1, NEURL1, ZNF607, RNASE4, TRIM43, ZMYM1, FBXO44, RTKN, PRIMPOL, MEP1B, RBMX, EVPL, ADRA1B, KCNC3, ZNF267, PIK3CD, RNF185, KXD1, BCL9, IL15, HELZ, LCT, TRIM43B, PLEKHH2, DLG4, EXOSC9, MARF1, SERINC2, C2, ZNF772, SGPP2, CUX2, LILRB3, MGAM2, TMPRSS13, PDE3A, TPH1, ZNF573, ERCC6L2, SORCS3, ILKAP, PADI1, FAM13C, SENP1, FKBP15, GPR149, INO80E, IKZF3, MAP1A, GEMIN8, FN1, SHF, BCO1, ALDH7A1, MAP3K20, ZNF703, RXRG, NR1D2, BORA, CTSB, HIPK1, MMRN2, USP30, MORC4, RYK, DMPK, CFAP96, GFI1, CAPN6, FOXI2, BACH1, SYNRG, ZNF641, HRC, SMOX, GRIA1, ZFP36L2, UMAD1, ARID5B, MDM4, SSRP1, OPRM1, CLMP, SLC38A11, SRL, ACOT11, PIKFYVE, PHKA1, RXRB, AGBL1, TBPL1, TMEM125, ARHGAP26, GALR2, KLF15, NUP214, RNF44, TEX44, TAOK2, SUPT20H, MRO, SELENOI, MADCAM1, PELP1, ZNF398, CAVIN2, CEP350, EPHA3, NR1I3, SGSM1, CLDN12, OR4K15, ATXN2L, LHX9, SULT4A1, FKBP6, KCNH3

Column: 41598_2017_5960_MOESM5_ESM.xlsx-Supplementary_Table_5-Unnamed_222
Caption: (PKSP) search to identify novel putative substrates of these kinases. The resulting search produced 1234**5**  Supplementary Table 5
Genes (1349): EYA3, MACO1, TNS2, KIF1B, ZKSCAN8, ZNF524, CD19, SGSH, NEXMIF, EML3, PTPA, ZC3H3, ERCC6, CPEB4, BTBD1, CLIP2, ATF5, ZNF534, MGAM, RELB, PRTG, SLC2A4RG, CRTC3, RASGRP3, PPP4R3A, PHF21B, FLVCR1, CCDC102A, PKDCC, MUC1, VCPIP1, ZNF503, DRC11L, PTPN23, PPP1R12A, MAP2, NFYC, AMOTL2, RSPH4A, ABLIM3, ATOH8, EPB41L1, RIMBP3B, CCDC142, MAP3K12, IMPDH1, PPP1R18, RIT2, PIM2, ARID1A, OXER1, TRIM16, QSER1, CIPC, DYNC1LI2, TGFB1I1, CA5B, HLA-DOB, CD6, PDZRN3, JMJD8, SUGP1, UBE2O, MED13, CNTROB, NPIPB7, ANKHD1-EIF4EBP3, COPRS, MSANTD1, ZMYND15, MSL1, CDK18, TMPRSS9, MFSD6, AMOT, IGFBPL1, STARD9, OPA1, HS3ST4, ZNF385C, GPX4, SZT2, WDR72, SGO1, TNRC6A, FOCAD, ADGRF3, CCSER1, ATXN2, METTL24, PROCA1, IGSF9, ADAM17, P3H3, FAM90A26, METTL27, PUF60, RIMBP3, C3orf18, INPP5J, YEATS2, PLK5, FAM110A, ZNF787, LMNB1, HEYL, TAF3, SSTR1, HNF1B, SMARCD2, TEX14, BCL6, KHNYN, HEXD, VILL, RPS15, FAM90A10, CER1, TEX35, OLFML2A, NKAPL, NMB, BRD4, COL21A1, SNRNP27, SKIC2, RFLNB, ZNF574, MAP3K5, KSR2, ANKRD17, TLK1, SLC22A12, PPRC1, BPTF, DPYSL3, SASH1, TRIM33, CUX1, C20orf141, PTPRG, XIRP2, NPIPB8, RASGEF1C, DAB1, NUCB1, DUSP10, COL11A2, ASAP2, TIMD4, MUC4, NBPF3, TRIM41, MYO18B, TRAPPC12, ZNF385A, ZNF469, RNF10, PRDM14, NR3C2, ACR, MUC12, CDCA4, HSPH1, MEGF9, HACD1, DCAF15, PODXL2, PODXL, TAF4, SLC11A1, FBRS, JMJD1C, C11orf24, KDM6B, TBX15, NEURL1, USP31, SH3BP1, RNPS1, TMC2, SLC26A11, POLR2F, RALGPS2, ZBTB16, KLHDC7A, CCL27, MMP17, COL6A3, ANKRD33B, HEG1, FAM90A22, SLC24A1, PROB1, ADGRG4, MSTO1, FOSL1, B3GNT9, PTCH1, CA5A, ZNF358, SPHK2, CARM1, PHOSPHO1, DOCK6, TMEM108, FLRT3, ATOSB, KMT2A, DCLK1, BRAF, COL16A1, TP53BP1, FAM149B1, ANKRD31, SHANK3, NXPH3, TNKS, ZSWIM5, KANK4, C7orf25, PPFIA1, DUSP8, ZGLP1, NF1, GP1BA, TEPSIN, PRRG2, DTX4, PPP1R16A, MADCAM1, PCDHA13, MUC3B, PEAK1, PABIR2, MAP1A, TMEM259, HELZ2, UBIAD1, CEP131, MUC2, LAMP1, PPP1R37, TRIB2, USP24, FOXS1, CA7, FAM170B, BCL9, MAVS, FBXL6, PHC1, MUC19, EGR2, KIAA1549L, FOXK2, NTRK1, RTL8C, ARID1B, HJURP, PPP2R5E, SETBP1, SHISA5, FDCSP, HECTD4, ARHGAP5, NBEAL1, PPP2R2B, UNKL, SMTNL2, IMPG1, PCLO, CHD3, PACSIN3, ZNF831, COL18A1, E2F8, CGB1, HCFC1, CD109, SHTN1, OLFML2B, COL5A2, NEURL1B, PKN1, SLC39A1, PRKD1, ARHGEF17, JUND, TNIP1, MCTS1, ARHGDIA, LRRC14, ARHGAP35, SLC5A6, U2SURP, LENG8, PRR23D1, GPR162, AXIN1, WWC3, CCDC154, FOXRED2, NCR3LG1, FAAP100, MYO15A, ZIC5, CTC1, OTOP1, STARD8, ZNF629, TANC1, CDC42BPG, PRR30, CYP21A2, RUSC2, AKR1B10, CEBPA, GORASP2, GRID2IP, ZNF202, RTN3, ZNF692, APC, AKAP1, KLHDC4, OTP, DACT1, VAX2, NPAS1, ETV5, TEDC1, OGFR, ZNF775, MARK3, ARHGAP17, ITPKB, CLCN2, NEUROG3, MROH1, PRR19, DYNC1LI1, PATJ, TSC22D4, BLTP1, FCSK, ARHGAP20, MALRD1, BEST1, PPP1R26, DISP2, CFAP221, TBC1D17, WDR26, FAM90A14, XRN2, RPL10, NUMA1, CAMSAP3, BAG6, TOX, LTN1, UBAP1L, CCDC187, NINJ1, SDIM1, CEP250, NHSL1, ACP7, XPO1, CTTNBP2NL, PHC3, ZBTB49, PCNX3, ACTMAP, C1orf159, GFRA3, GYS1, SYNGR4, KIAA0319, NCKAP5, TNFRSF21, LTBR, BIRC6, MAGEC2, DMWD, CAMK2B, BAX, CCDC9, TULP4, PPP1R35, SNAPC4, BICRA, PRMT2IP, PLEC, NCOA5, FASTKD4, FYCO1, RARS2, FEZF1, ZC3HAV1, NUMBL, NELFA, MUC6, FUOM, SYNPO2L, CDK12, CEP164, NBPF14, SMTN, CIITA, ATG4D, ARHGAP4, SOX18, TSLIG2, COL22A1, MAST1, SNX30, NCCRP1, STAC2, TMEM204, MNT, KCNH2, PTGER4, PRF1, LMNB2, IRAG1, PTPRZ1, DOCK5, ANTXRL, DRD4, MATCAP1, DGKK, PC, CYBA, GNLY, ACTRT2, SEZ6L2, PPARGC1B, SPTBN4, NBPF9, IRS4, NKX1-2, CRYBG3, RGS14, SEMA6A, EIF4G3, SOX1, RIC3, CROCC2, NHS, UBAP2L, TRAPPC8, COA6, COL1A2, FOXK1, GALNT10, TRPS1, SRRM1, NACAD, NHSL3, CGB2, KIAA1614, RTN4, PDZD2, AAK1, CFTR, BCL3, BAG4, COL8A2, SLC49A3, UTP20, WDR90, PREX1, SP8, ZC3H13, ZBTB7A, MCM9, SGSM1, NSUN4, TEAD2, KDM2B, ZC3H18, DSN1, PHACTR3, XPO6, ZNF579, NIBAN1, CD5, CRYBG2, PRSS55, RTN2, EPHB6, ZNF763, NPIPB6, SEC24D, REXO1, FHDC1, ABLIM2, CNGB1, LRRC26, MYO9A, BIN2, RFLNA, UTF1, PEX11B, PPP2R3B, ECSCR, SRCIN1, TMEM132E, AJUBA, TMEM131, ATP7A, NCKAP5L, SMIM29, PSD, PRDM2, ZFP36, KLF2, ZNF746, SLC7A6, MUC5B, COL12A1, NBPF12, MYO16, GOLGB1, FOXD1, PROSER1, COL3A1, WIPF2, SLC12A7, AHSG, GLI2, INTS11, GPATCH3, DGCR8, BICD2, NRCAM, NCOA2, DGKE, CA2, TCP11L2, CCDC9B, PLXNB3, FAM90A8, MRTFA, ZNF652, KCNH3, SLC46A1, CENPV, USP36, COL4A3, MAGEC1, ZFHX3, SMYD4, EFCAB8, API5, INO80E, PTPRQ, ARID5B, LTBP4, FOXI2, MYOG, GOLGA3, DYRK1B, MAST4, ARRB1, LRP6, PRRC2A, TET2, CRY2, PFAS, SSC5D, PRSS41, MTCL3, FARP1, CDH5, MMP21, VWA5B2, PHRF1, GABRE, DUS1L, S1PR5, TAF2, ADAMTS7, CHD6, MYF5, PACS2, HERPUD2, FARP2, BCL9L, BSN, PALLD, KRTAP4-16, MAP1S, SNX4, GYS2, PRPH, ARHGAP11A, FBXO10, KIF21A, ARAP3, OTUD7A, SLC38A8, XIRP1, COL15A1, SEC16B, EPHB3, KRT15, CSMD3, CARMIL2, MUC5AC, CCDC159, MORC2, USP43, NOL4L, CLMN, ZNF577, FOXE3, CAMTA2, LCAT, HUWE1, CIART, ARHGAP26, SEM1, ARHGEF40, TTN, HR, ATP13A2, ADAMTS14, NPAS4, ATXN7, CLEC16A, BEGAIN, PBX2, AMBRA1, CAMK1, NAGPA, MUC22, ARHGAP21, PAFAH2, DMRTA2, HSPB1, DLK1, MYRF, CBFA2T3, KMT2E, SLX4, ATP7B, NIPAL4, RYR1, MIDN, CUX2, SWSAP1, CLEC11A, PFKFB3, PCBP4, PLEKHA7, PKN3, MBD5, AKR1B1, KIAA1549, LRP2, ERICH6, PRCC, RAB11FIP5, COLQ, MYC, ASTN2, PIP4P1, TSPOAP1, ARHGEF11, AKT1S1, TDRD12, BLNK, SCFD2, ALX3, MAST3, NDEL1, B4GALNT4, SHANK1, ADRB1, AFF1, ITPRID2, EDEM1, GPR18, TMEM150A, SLC39A5, MAGEB6, ITSN1, CACNA1I, VSIR, PKD1L2, EFS, FHOD1, ELK3, MFSD2B, PLEKHA5, PEX12, SHISA6, PXK, SP1, ACVR2A, ARHGEF5, CASKIN2, KRT8, E2F3, VGLL2, SUPT5H, SETD1B, CDX1, TXNRD3, TMEM245, KAT14, CXCL6, FNBP1L, TANC2, HOXB1, NBPF11, YAP1, CGB3, MBD6, SELPLG, KIF4A, HCN4, INCENP, SBSN, PRR36, WIPF3, TRNP1, ZCCHC14, ZFPM1, MICALL1, MLLT6, SLC35E3, PRR11, SDF4, PPP1R13B, TRIM24, WIZ, TNXB, RIMS1, BRD8, STRC, AMPH, ESPNL, COL4A5, CRTC1, ATOH1, TNNI3K, SF3B1, ZP1, NEK8, MSL3, DSG3, ZEB1, BAZ2B, FCN3, NCAPG2, PEX16, PNPLA1, CLCN1, MCTP1, PRR12, TBC1D10B, ACHE, NCF1, SPATC1, ZSWIM8, HELB, TNS1, NBPF20, ANKHD1, EPC1, MUC17, YJU2, PDE5A, YLPM1, TOGARAM2, CNPPD1, TTBK1, TMEM74B, ARID3A, SOX6, APOC4, COL11A1, TEAD4, CRMP1, ARHGEF26, PLCZ1, WDSUB1, SNTG2, ELMO1, TRIP10, POLR2A, TDRD6, SYT16, EPN2, ROBO3, CRACD, CAPRIN2, NPHP1, RSAD2, IRF1, LHX1, DHX29, SLC6A17, RALGAPB, PLXNB1, TADA2B, AHCTF1, SUSD5, PRR22, MSANTD2, COL19A1, LMNTD2, SIK3, RIMBP3C, SREBF1, RFX7, C6orf136, CD300LF, PCDH11Y, ENTREP2, GARRE1, FBRSL1, PPFIA4, ZNF592, UROC1, COL1A1, MAP1B, BICC1, NEIL2, CHRNA2, COL7A1, PTPRC, CTTNBP2, AP4M1, TOGARAM1, NACA, SALL3, CLSTN1, LMTK1, TNRC18, TCF23, PPP2R5B, GNAI2, MYLK, MDC1, NR4A2, PRRG3, FNBP1, MIEF1, FCHO1, MPRIP, FAM117B, NCOR2, PHETA2, BCL6B, C1orf35, ZFP36L1, FOSL2, BRSK1, ZBTB2, COL4A1, SETD5, DGKI, KLF13, CFAP184, TNK2, ZCWPW2, FAM90A7, DOCK10, FAM90A23, KIF26B, BORA, FAM90A1, BBS1, PPARGC1A, SORBS2, CNOT4, AHI1, FOXA2, KLHL17, BRSK2, PRB2, PRB1, LPIN1, TBX18, MAP2K4, EPAS1, CLEC9A, WEE1, ARHGAP44, MAN2A2, MYCN, FOXO3, PDE12, SNTB2, L3MBTL3, GINS4, ADGRG1, ARID4B, SP5, PTPN7, TLE2, UPK3B, LOXL2, MCF2L, VCAN, COL26A1, XPO4, DAXX, RPRD2, ICE1, ZZEF1, USP1, GRB7, ALDH1A1, BCL11A, RNF215, SCARA3, RAPH1, RNPC3, TSKS, COL9A1, PFKL, C20orf204, TP53I13, KCTD3, UBE4B, AGAP2, HEATR3, NFKB2, SLC7A4, PDXDC1, NPNT, TOX3, CCDC88A, TACC2, MAST2, EIF4ENIF1, LHX8, LAMP2, FNDC1, KMT2D, TCF7, DHCR7, KCNB2, CNOT12, PRRC2B, KLHDC3, PDE4A, GGN, NPIPB9, APLP1, ING1, NPHS1, CDK2AP2, PPFIA3, NYAP2, NEO1, CD58, SPEM1, ATRN, PLEKHG3, NPDC1, DGKZ, SCAF1, EP400, BNC2, ZDHHC12, RTL9, RGS12, NFATC3, RELL1, HEY1, HOXD3, HVCN1, NBPF8, LILRB5, METTL22, GLIS2, EGR1, LYST, ADAM11, COL17A1, ARRDC3, PKMYT1, SMARCC2, WWC2, SRRM2, RCOR3, TMEM132D, PRR23C, NIBAN2, NBPF10, BARD1, PROSER3, TOX4, EVI5L, SCARF2, SF3A1, CDIP1, NT5C1B, WASF2, GAS2, KRABD3, HMCN2, SYNPO, DCHS2, ASIC3, ASAH2, ZKSCAN7, PCNT, FREM2, CLCA4, WDR62, NR4A3, NEUROD1, FOXP2, NOXA1, FOXB1, SRBD1, ANKRD34A, USP19, CSPG5, SOX8, TMEM74, ACBD3, NSD1, TACC3, SIGLEC12, SLC10A4, SHISA7, NRG3, PCK1, ATF7, ABCG5, CHRNA10, EN1, ELK1, RNF17, SCN4A, CGB7, USH2A, FMNL1, POLA1, IL17RA, CTDSPL2, HDAC5, CENPA, ZC3H4, PRR4, PPFIBP2, ZBTB7B, MAGEE1, NEUROD4, RBL2, NKX2-4, EML1, CHAMP1, ERC1, RARA, C17orf100, ZBTB45, TRPM1, CEP295NL, ZDHHC5, CXXC1, CARD19, ROR1, IQSEC3, POM121L2, WNK4, MPDZ, BCL2L12, CSF3R, HPSE, PNMA5, KIF2B, HSF1, C1orf216, GAREM1, PHLDB1, FOXL1, KIF4B, MESD, NKX1-1, MUC16, TTBK2, WNK1, ARMC8, MBL2, RARB, IRS2, PTPMT1, QRICH1, SYMPK, TRAK1, REST, CRY1, DPYSL2, GARIN2, DMTN, ZIC1, OBSCN, CELSR1, GPHN, STXBP5, GATA1, LRRC14B, OXR1, PRDM1, UTP14A, WIPF1, CCDC88C, MYPOP, TSC1, CABLES1, PRR23D2, ZDHHC8, PML, ACRBP, MED14, FPGT-TNNI3K, SLC39A4, KCNH4, OGA, LTBP2, PCDH15, THBD, PRR35, ZFHX4, TET1, PRG4, SMARCC1, INHBB, LHX9, ADGRV1, MEIS3, LIN37, POGZ, RETREG1, INSRR, SAMD4A, ANKLE1, RIPOR1, DBX2, PRKDC, MIB2, NFRKB, WDR33, GGT5, MMACHC, COL27A1, SRRM3, NPIPB15, SYCP1, C7orf57, ZDHHC14, FAM90A9, TEF, EIF4G1, MBD1, GIGYF1, CEBPD, SCAF8, ARRDC4, MTM1, MED22, QRICH2, KMT2B, ZNF687, MRPL21, PABPN1L, RNF146, MSI1, RBCK1, MESP1, KCNQ4, TGIF1, TMED3, GPSM3, C6orf132, CENPN, BCLAF1, AKR1B15, TYRO3, MAP3K9, SP9, INSM2, CHEK1, MICAL2, NBPF26, TMUB1, NBPF15, E2F4, C19orf25, GPR62, ADRA1B, MAP3K10, C21orf58, FRMPD3, ADGRB2, CREBBP, ARHGAP31, ZNF526, MSS51, ADGRL3, CBLL1, ZNF704, BPIFB1, MARCO, NBPF19, DACT2, NFKBIZ, ZFHX2, COP1, GBF1, KIRREL2, URB1, PPP1R13L, SYBU, CASKIN1, INTS1, REPS2, NKX6-1, PPP2R5D, PLD2, CACNA2D4, CATSPERT, ATG9B, CD68, DOCK7, SALL4, BAIAP2L1, USP26, PACS1, ARHGEF15, PCGF2, ANKS6, ESS2, AP3B2, DCX, MATK, ZBTB22, KLHL33, USP25, PPP4C, PLEKHA6, BRD2, USP21, TBC1D4, EVL, ATP6V0E2, CTU1, RPS6KA4, CDH13, RUSC1, ACAN, CBX7, SPATA31E1, MEOX1, RNF167, CCDC141, CMTM7, RPAP1, TSPYL2, RIPK3, KLF11, SRCAP, DIDO1, TPRN, GMEB2, TGFBR3L, NAT10, DPEP3, SOHLH1, RNF166, GHRHR, FANCG, SALL2, ERBB3, MYBBP1A, SMPD3, CFAP54, HCN3, POU2F1, MYOM3, DBP, PARM1, ARHGEF1, SCRIB, ZNF865, TRABD2B, TBC1D16, WNT6, SNX21, CARMIL3, CACTIN, RIN1, ZBTB4, TMEM52, EGR4, DEAF1, B3GALT4, FERMT1, NFATC1, STRN4, IGSF9B, USPL1, RARG, PRKD2, DOCK1, CACNA1H, HSPG2, CALML4, PPM1J, SASH3, NID2, RPRD1A, SEMA4C, FOXA3, CHAC1, NBPF1, KDM4B, TMEM201, CEACAM1, HTR5A, VWCE, KANSL2, NFAT5, ENPEP, TOX2, VSIG1, NFATC2IP, ATXN7L2, SP2, NUP214, CCBE1, JMY, ZBTB32, PER1, CELF4, SLCO4A1, GFY, RAVER1, C1orf50

Column: 41598_2017_5960_MOESM5_ESM.xlsx-Supplementary_Table_5-Unnamed_223
Caption: (PKSP) search to identify novel putative substrates of these kinases. The resulting search produced 1234**5**  Supplementary Table 5
Genes (230): PLEKHG2, RNF168, TAGAP, NOD2, SOX8, SRGAP2, SP9, KMT2A, STK36, KIR2DL5B, ZFHX2, AP1G1, DNAH2, KCNN3, CACNA1I, F13B, PTPN23, PPP1R12A, STAT1, SIPA1L3, SATB2, KIR2DL5A, E2F1, TRPS1, WNK1, AKAP11, ANKRD31, PLEKHA5, TBC1D4, CASZ1, SLC2A4RG, OR1I1, MAP3K2, USP17L17, KLHL1, FAM227B, MAGEL2, SACS, STARD13, TNKS, MYF5, ATP6V0E2, HEATR5A, HUNK, NPHS1, SMAP1, SYMPK, SNCAIP, USP36, TRPC1, CARMIL1, WWC3, POM121L2, MUC3A, DMD, CDK14, AVPR2, MUC17, SLC5A6, ZC3H3, BTBD8, LARP1, CEP164, CDT1, CNTROB, RTTN, CPLANE1, USP17L19, HACE1, TRIM16, AFG1L, NTF3, USP17L11, BCLAF1, GARIN2, USP17L12, GPHN, PAF1, ARHGAP29, VSIR, PITPNC1, USP17L13, CHAF1A, ICE1, USP17L26, MLLT10, RNF126, UBE4B, BSN, NAV1, HDAC7, SS18L2, FPGT-TNNI3K, USP17L18, TMEM74, IL4I1, TNIK, CTTNBP2NL, ATXN7L3, TMPRSS9, PCBP2, BFSP1, STX7, HEATR3, FOXK1, TNS2, USP17L24, UBR2, MAST2, SNX31, IGF2R, ATXN7L2, CREBRF, PEAK1, ERBB2, TUT1, PDE12, DACT3, HOXC4, DMPK, MUC21, HIVEP2, MEP1B, RNF115, PHF21B, TRAK1, RNF185, KIFBP, RAPGEF6, USP17L15, FOXB1, PRRG2, DCLK2, PATJ, PCLO, TNNI3K, RLIM, GYS1, GLRA3, PLXND1, ZC3H4, ZNF507, OLAH, SETDB1, LHX8, BLTP1, SLC11A1, SYNPO2L, CRTC3, BCL3, MUC1, NUAK1, CCSER1, MAFA, MS4A14, RIF1, MAP3K7CL, KCTD7, TOGARAM2, HERC1, A2ML1, ALPK2, DCAF15, PLEKHM2, FBXO42, PPRC1, SGCZ, RASGRF2, USP17L5, RABGEF1, PRPH, CFAP54, ASAP3, USP17L22, TASOR2, SMTN, SPATA46, SPECC1L, PPFIA2, FRY, PRG4, ARHGAP26, TCEANC2, TP53BP1, COMT, PCARE, BRD10, HACD1, LURAP1L, PPARGC1A, AGAP2, MAP3K21, ADGRG7, RNF157, CLN3, KLF4, MSH4, PTPN1, ARID4B, CIRBP, MUC4, STARD9, KIAA1217, FAM170B, USP17L20, PDE3B, PRR36, PPP1R1B, USP17L21, MUC16, ZNF687, ACAP2, RALGAPA1, PGGHG, GATA6, PCDH20, PROSER1, SRGAP3, MAST4, USP31, BCL6, AKAP1, KCNH2, LTK, USP17L10, PRMT9, HERPUD2, BAZ1B, SZRD1, TCF23

Column: 41598_2017_5960_MOESM5_ESM.xlsx-Supplementary_Table_5-Unnamed_224
Caption: (PKSP) search to identify novel putative substrates of these kinases. The resulting search produced 1234**5**  Supplementary Table 5
Genes (479): TAB2, CRTC3, TMEM201, C4orf46, AKAP12, FRS2, SCUBE2, ZAN, C19orf38, LRRC36, PCDHGA3, IL17RA, WWC2, STMN1, PRB2, WDR55, BRSK1, MICAL3, BZW2, CLEC16A, TWIST2, TEPSIN, TTPAL, MBD5, BPIFB2, SNPH, SH3GLB2, SERPIND1, OXGR1, LAMTOR5, CTDSPL, PPP2R5B, DENND2A, XRCC4, KANK4, TSC2, ZNF362, SIGLEC8, LRRC71, BRD10, PCDHGA6, TSHZ1, CORO7-PAM16, PSRC1, SRSF11, BCLAF1, TLE3, ARHGEF40, MAST3, PSG4, PRR23D2, RBM7, KIF21A, MAP2, MAP3K1, ZBTB11, KLHL1, CHAF1A, HCN4, CYS1, SASH1, PCDHGA9, PCDHGA1, TBC1D1, MUC5B, PCDHGA2, FRMD1, GCC2, TMEM121B, FAM217B, ADAMTS7, RCSD1, TRDMT1, PACRGL, LPIN1, NTRK1, TJAP1, ARHGAP23, CIMIP2B, ACAD9, SETD2, IL4I1, NKD1, CDKL5, MRTFA, TCF3, ADAMTSL1, SKIDA1, RBMY1B, NUDT19, PCDHGA5, MICALL2, CATSPERE, TMCO6, GAL3ST4, PCDHGA11, C5orf63, PRRC1, GAPVD1, SLC35G4, BTBD3, ATXN7, POU2F3, BSN, RAB3IP, KDM6B, NECTIN2, MLLT10, TMEM209, NEURL1B, PRP4K, MMP23B, MAP4K4, ACRBP, CBLC, CARMIL1, MPRIP, NOL8, CPEB1, PTPRE, CARMIL3, PSG11, WWC3, MUC20, KLF4, RTBDN, VSIR, CCT8, PRB1, AQP5, TNKS, MEIOC, AGFG1, RGL3, RRBP1, IL16, SQSTM1, ZRANB2, PRPF18, USP31, NF1, LHX2, PCDHGA10, PCDHA11, KIAA1217, RBMY1C, RELL1, IGSF9, WASL, MINDY4, VCF1, BAG6, KLF11, SLC24A1, ABL2, MAP3K9, TMUB2, ZNF503, MAP3K21, ZNF703, KCTD15, COL2A1, SEC24B, SLC6A12, RAX, SYNGAP1, PCLO, FOXN1, MPV17, CACNA1I, APC, CNOT3, NFE2L2, SUPT20H, CELF1, PIANP, ZFYVE26, EEF2K, RIN3, NHSL1, ARHGAP6, SLC23A1, MARK2, PSG6, MUC3A, STK36, TAF3, DCLK2, SLC26A9, PRRC2A, MUC2, KCTD1, SIPA1L1, ATF6B, BIN2, USP6, TMEM63C, SNCAIP, ANKRD55, NYNRIN, FOXP2, RNASET2, SPEN, PHC3, GYPB, PSG8, NMT2, RBCK1, PDCD6IP, NSMCE4A, MED13, HCN1, CIAO3, TMEM215, UBQLN2, ALPK3, CGNL1, PCDHGA12, NGF, PPARGC1A, PPP1R12A, NUP214, MAP3K11, SIK1, TRIB3, MYOZ1, MGRN1, CDK14, DDX49, KAT6B, GTF2IRD1, RLIM, FOXB1, KANK1, FNBP1L, TTC19, C12orf60, SERPINH1, ZFHX4, SF1, TNRC6A, DDIT4, DAB2IP, SH3BP5L, KMT2A, NBEAL2, SYBU, DOP1B, SLC19A1, PHF21B, NTSR2, ANKRD24, RNPS1, CSMD2, PPP4R4, MYO1G, CEP126, DLG5, PAX1, STARD9, ZNF48, CYP21A2, PSG3, SRF, POU2F1, TLE4, TMEM200B, CAPN15, NFIB, SLC11A1, PXK, SBF1, OR4C16, NIBAN2, FAM193A, SRSF7, SLX4, FAM221A, ATG13, TMEM132D, MAP3K20, NR1D1, ADGRL1, PRKD1, APOL1, FYRD1, UCKL1, PPFIA4, PRDM2, NUMB, SIX5, MEI1, MRPS7, MUC4, LOC102724428, CITED1, DNAJC11, LAMA3, ZNF777, MUC3B, PRR23D1, SCYL2, USP32, PCDHGA4, AKAP9, C2CD3, SREK1, NACA, ARHGEF17, NT5C1B, NYAP2, DUOXA1, DUSP7, EMSY, SLC2A4RG, ZC2HC1A, ACD, NSD1, TMEM108, CCSER1, KIF26B, RAB34, OSMR, ABCF1, HACD1, FUT1, TOPORS, NKTR, MEOX1, RBMS3, KANK2, NFKB2, NR4A3, CXCL6, ZBTB22, MIIP, PSG1, SETD5, PAX8, RBMY1F, DENND2B, SNX19, RBMY1D, HLA-B, BAZ1A, ODF4, MUC19, SORCS2, OGA, GAREM2, TIPARP, PHF3, RXRA, EPHA1, FEM1A, NXPE2, SPHK2, PDE12, HOXA11, ARHGEF11, DCX, HGSNAT, CCNI2, PPARD, ZDHHC11B, OR8J3, OXR1, GJC3, PTPRZ1, PARD3B, C10orf71, MAP4, TRIM24, PSG5, EPS8L3, PCARE, EMD, RABL6, PRKAB1, SYNJ1, ATP7A, CD320, RBMY1A1, OR4C11, AKAP1, ADCYAP1R1, B3GALNT1, BTNL3, DAPK1, LARP1, CPAP, CXXC1, NFRKB, MLIP, TTC21A, EP300, TICAM1, SCAF8, CENPU, DDX46, IL36R, SH2B3, TMEM31, SETD1B, DTL, EYA1, STIL, SDHD, ANK2, FAM114A1, MED13L, WAC, CDC42BPA, MCRIP1, RFX4, RYR3, ADGRG4, ZNF572, RBM20, MUC5AC, MUC17, LGALS3BP, PROSER3, MTERF4, ELN, PSG7, RBMY1E, VWA5B2, MED12, CLMN, CDKN2AIP, COL1A2, IL6R, HEYL, LARGE2, NUB1, SATB1, TMEM11, TEAD4, MATCAP1, MAD1L1, CORO7, CSTPP1, TNF, RNF157, HIVEP2, ASH1L, STK11IP, RBM43, SPATA31G1, MUC16, PLEKHG4B, LSP1, PCBP2, PODNL1, RBL2, ENAH, KANSL1L, VBP1, CAMTA1, UBL7, MAST1, MAP7D1, GALNT15, SPTY2D1, DIS3, DOCK1, PPP1R35, C19orf67, E2F1, LUZP2, TRPC1, SC5D, SRRM2, MAP3K7, ARID4B, POU2F2, PLEKHA4, RARA
